Gene lists read by software from the paper's tables and supplementary files (Rummagene). Names were converted to human gene symbols, whatever the organism studied; row order is not kept.

Genes (8): BLM, FH, BRIP1, MITF, CDKN1B, CDKN2A, BARD1, MUTYH
Column: juro-212-832-s001.pdf-2-Unnamed_0

Genes (6): SDHA, VHL, RAD51C, NBN, TP53, RAD50
Column: juro-212-832-s001.pdf-3-Unnamed_0

Paper: PMC12721641
